Paper: PMC11726933
Source: Rummagene, which extracts columns of genes from supplementary tables. Genes are given as human symbols even where the study used another organism, and not in the table's order.

Column: 12929_2024_1100_MOESM1_ESM.docx-0-Table_S1_60_Ferroptosis-related_genes
Genes (60): ABCC1 ACACA ACO1 ACSF2 ACSL3 ACSL4 AIFM2 AKR1C1 AKR1C2 AKR1C3 ALOX12 ALOX15 ALOX5 ATP5MC3 CARS1 CBS CD44 CHAC1 CISD1 CRYAB CS DPP4 EMC2 FADS2 FANCD2 FDFT1 FTH1 G6PD GCLC GCLM GLS2 GOT1 GPX4 GSS HMGCR HMOX1 HSBP1 HSPB1 IREB2 KEAP1 LPCAT3 MT1G NCOA4 NFE2L2 NFS1 NOX1 NQO1 PEBP1 PGD PHKG2 PTGS2 RPL8 SAT1 SLC1A5 SLC7A11 SQLE STEAP3 TFRC TP53 ZEB1

Column: 12929_2024_1100_MOESM1_ESM.docx-2-Name
Genes (13): FTO GAPDH GATA3 IGF2BP3 KDM6A KDM6B METTL14 METTL3 METTL4 SLC7A11 YTHDF1 YTHDF2 YY1
